Source: Rummagene, which extracts columns of genes from supplementary tables. Genes are given as human symbols even where the study used another organism, and not in the table's order.

Genes (35): ABCB6, AK4, ALDH3B1, AURKA, B3GAT1, B3GNT3, B4GALT1, CACNA1H, CD44, CDK1, CENPA, CHST12, COPB2, DEPDC1, EGFR, ERO1A, GPR87, HMMR, KIF20A, LDHA, LHX9, MET, NT5E, NUP160, NUP54, P4HA1, PGK1, PGM1, PHKA2, PPIA, PRKACA, PYGB, PYGL, RARS1, RPE
Column: fgene-12-639246.nxml--Gene_ID
Caption: associated with total survival were identified by univariate Cox regression analysis (P < 0.05) (**Table 2**)  Prognosis-related glycolytic genes in pancreatic cancer based on univariate Cox regression analysisALDH3B1DEPDC1CD44NUP160PHKA2PRKACAHMMRPGM1B4GALT1AURKAPYGLPYGBPGK1METB3GAT1KIF20ARARS1CENPAABCB6P4HA1LDHANT5ECHST12GPR87NUP54LHX9EGFRAK4CDK1B3GNT3COPB2PPIACACNA1HRPEERO1A

Paper: PMC8261051
